Paper: PMC9986726
Source: Rummagene, which extracts columns of genes from supplementary tables. Genes are given as human symbols even where the study used another organism, and not in the table's order.

Column: main.nxml--Gene
Caption: myosin heavy chain (MYH7), cardiac troponin T (TNNT2) and myosin binding protein C (MyBPC3) (**Table 4**)  Variants detected in different genes in cardiomyopathy patientsMYH7MYBPC3TNNT2GLATPM1LMNATNNI3MYL2PKP2DSG2PRKAG2RYR2BAG3MYL3TTNLAMP2PNTP11
Genes (16): BAG3, DSG2, GLA, LAMP2, LMNA, MYBPC3, MYH7, MYL2, MYL3, PKP2, PRKAG2, RYR2, TNNI3, TNNT2, TPM1, TTN
